Source: Rummagene, which extracts columns of genes from supplementary tables. Genes are given as human symbols even where the study used another organism, and not in the table's order.

Genes (20): ANXA8, ASS1, ATF3, CCL20, CRABP2, CRELD2, EGR1, FAM25C, FICD, FOS, FOSB, FRMD3, IGFBP3, IL6, NR4A2, SCG2, SLC6A15, TC2N, TM4SF4, VCAN
Column: 12864_2022_Article_8554.nxml--Gene_Symbol

Genes (28): ATF3, BDNF, DUSP5, DUSP6, EGR1, EREG, FOS, FOSB, FOSL1, GDF15, GEM, HES1, IER2, IER3, IL6, KLF2, KLF4, KLF6, LDLR, MAFF, NR4A1, NR4A2, NR4A3, PHLDA1, PTGS2, RHOB, TRIB1, ZFP36
Column: 12864_2022_Article_8554.nxml--Gene

Genes (11): CCL20, CRABP2, CXCL2, CXCL3, CXCL8, EGR1, FOS, IER2, KLF6, NR4A1, PRDM1
Column: 12864_2022_Article_8554.nxml--Gene_symbol

Genes (8): CREB1, EGR1, FOS, HIF1A, JUN, SP1, STAT1, STAT3
Column: 12864_2022_Article_8554.nxml--Upstream_regulator

Paper: PMC9068226
